Paper: PMC5611481
Source: Rummagene, which extracts columns of genes from supplementary tables. Genes are given as human symbols even where the study used another organism, and not in the table's order.

Column: onc2017145x1.docx-1-Unnamed_0
Caption: Click here for additional data file
Genes (5): MSR1 CD163 PECAM1 CD68 ADA2
